Paper: PMC6271556
Gene lists read by software from the paper's tables and supplementary files (Rummagene). Names were converted to human gene symbols, whatever the organism studied; row order is not kept.

Column: molecules-19-11211.nxml--Unnamed_0
Caption: its hydrolysate, and seven fractions (F1 to F7) was detected and is shown in **Table 2**  Imino acid contents (expressed as residues/1000 residues) and average molecular weights (AMW) of ASC-SM, its hydrolysate, and seven fractions (F1 to F7)ASC-SMASC-SM hydrolysateF1F2F3F4F5F6F7
Genes (5): ATP5PF, F2, F3, F5, F7
